Paper: PMC8792314
Source: Rummagene, which extracts columns of genes from supplementary tables. Genes are given as human symbols even where the study used another organism, and not in the table's order.

Column: v1.xml-Table_12-Unnamed_0
Genes (7): TNFRSF21 TUSC3 NRIP1 SLC12A2 RXRA SRPK2 RPS6KA2

Column: v1.xml-Table_12-r
Genes (6): TIMM23 JAZF1 SPSB1 KIAA1217 KDM4C PRICKLE2
